Paper: PMC8483498
Source: Rummagene, which extracts columns of genes from supplementary tables. Genes are given as human symbols even where the study used another organism, and not in the table's order.

Column: JAH3-10-e020215.nxml--Biomarker
Caption: significantly associated with obesity (multivariable‐adjusted FDR q value <0.05 for all listed in Table **2**)  Protein Biomarkers With Significant Associations With ObesityPositive AssociationLeptinCRPPAI1ADMSAA1ANGPTL3UCMGPAdipsinAGP1FBNEFEMP1HemopexinC2CXCL16MPOTIMP1Cystatin CBCHEsICAM1ResistinMMP9CD163KLKB1CeruloplasminMCP1B2MMMP8MyoglobinGMP140VEGFCD5LCD40L
Genes (22): ADM, ANGPTL3, B2M, BCHE, C2, CCL2, CD163, CD40LG, CD5L, CRP, CXCL16, EFEMP1, FBN1, KLKB1, MMP8, MMP9, MPO, SAA1, SELP, SERPINE1, TIMP1, VEGFA
